Gene lists read by software from the paper's tables and supplementary files (Rummagene). Names were converted to human gene symbols, whatever the organism studied; row order is not kept.

Genes (10): INPPL1, IL6, GPD1, PDX1, GCK, G6PC1, HMOX1, ACE, IL4R, CCL5
Column: PPAR2011-164925.pdf-0-Name

Genes (14): GPD1, PPARA, PDX1, IFNA1, INPPL1, GCK, IL6, ACE, IL4R, G6PC1, CCL5, CEBPA, HMOX1, HNF4A
Column: PPAR2011-164925.nxml--Name
Caption: infection and analyzed the expression of liver-related genes by PCR array. As shown in **Table 1**  Genes differentially regulated in rat primary hepatocytes by adenovirus HNF4α (Ad-HNF4α) relative to Ad-GFP infection according to the superarray analysisHNF4αGPD1PPARγPDX1G6PCIL4RCEBPαTNFRSF1αGCKHMOX1IFNγINPPL1IL12βACECCL5IL6

Paper: PMC3236442
